Paper: PMC3098846
Gene lists read by software from the paper's tables and supplementary files (Rummagene). Names were converted to human gene symbols, whatever the organism studied; row order is not kept.

Column: pone.0019719.s006.docx-0-Gene_Symbol
Caption: **Table S6**  Non-synonymous SNPs from the Illumina 550 k chip at a P-value<0.01.(DOCX)  Click here for additional data file
Genes (63): SNX19 CALCOCO2 AASDH MPRIP AKAP3 CREB3L2 CTCFL DNTTIP2 NHERF4 OR5D14 ELN FAT2 CA6 ARHGAP10 SFTPD PHYHIPL CSF1R GALNT8 GCKR OLFML2B CHRNA2 DNAI3 OR2C1 DHDH HSPB9 PHC2 WDR27 DDRGK1 TEX15 MAEL OR5M11 OR5W2 CCDC170 PUS7L OR5D13 FANCA TMEM51 C6 MTHFD1 NOD1 THAP9 ZP3 MYO19 C8orf48 HELZ BRSK1 COL11A2 RAB10 APOBEC4 PLD1 TIAM1 ZBTB32 SLC5A6 SPATA31H1 SAXO6 APOL4 RHBG CEACAM20 GSDME MRPL18 WDR36 PNN DHX58

Column: pone.0019719.s008.docx-0-Upper_Risk_1; pone.0019719.s008.docx-0-Gene_Symbol
Caption: Tables S7 and **S8**  Putative function of non-synonymous SNPs.(DOCX)  Click here for additional data file
Genes (56): DNAI3 THAP9 SFTPD MTHFD1 PNN NHERF4 DHDH CEACAM20 SPATA31H1 C8orf48 SLC5A6 FHAD1 CCDC170 APOL4 TMEM150B ACAN ARHGAP10 OR2C1 GSDME MAEL ELN OR5D14 CA6 CTCFL KRTAP19-8 C6 OR5W2 APOBEC4 DHX58 RHBG SNX19 PUS7L PHC2 DNTTIP2 WDR36 MYO19 NOD1 GALNT8 PLD1 CREB3L2 BICC1 HSPB9 OR5D13 FAT2 HELZ DDRGK1 FANCA SAXO6 SIGLEC1 MPRIP ZBTB32 ZP3 OLFML2B TEX15 AKAP3 CHRNA2
